Paper: PMC8222921
Source: Rummagene, which extracts columns of genes from supplementary tables. Genes are given as human symbols even where the study used another organism, and not in the table's order.

Column: Data_Sheet_1.docx-1-Gene_Symbol
Caption: a diving medicine physician. Details of specific inclusion and exclusion criteria are presented in **Supplementary Table 1**  Click here for additional data file
Genes (15): SLC2A14 HMGB2 AREG EGR3 EREG CLXN FOXC1 JCAD GPX3 NAV3 ANKRD22 NR4A2 THBS1 PTGFR G0S2

Column: Data_Sheet_1.docx-2-Gene_Symbol
Caption: a diving medicine physician. Details of specific inclusion and exclusion criteria are presented in **Supplementary Table 1**  Click here for additional data file
Genes (15): PNMA3 SLC7A8 EBF3 C4BPA MYOM2 CHGB SLC12A1 DSCAML1 NRG1 CYB5R2 RASA4B DOC2A IGSF22 MAPK8IP1 TMPRSS9

Column: Data_Sheet_1.docx-3-Gene_Symbol
Caption: a diving medicine physician. Details of specific inclusion and exclusion criteria are presented in **Supplementary Table 1**  Click here for additional data file
Genes (15): TENT5B LDB3 UGT2B11 UGT2A3 UMODL1 PRSS33 SMPD3 OLIG2 PRSS3 IL5RA PTGDR2 ALOX15 IL34 ADAMTS7 MEIS2

Column: Data_Sheet_1.docx-4-Gene_Symbol
Caption: a diving medicine physician. Details of specific inclusion and exclusion criteria are presented in **Supplementary Table 1**  Click here for additional data file
Genes (15): MMP9 FABP4 EGR3 SLC37A3 TNFAIP6 NAV3 ACSL1 CRISP2 G0S2 OLAH ANKRD22 CLEC4D BMX ANXA3 LIPN
